Paper: PMC9224825
Source: Rummagene, which extracts columns of genes from supplementary tables. Genes are given as human symbols even where the study used another organism, and not in the table's order.

Column: jcm-11-03395.nxml--Unnamed_0
Caption: genes for these three microRNAs (miR-136-5p, miR-376a-3p, and miR-150-5p), and these are given in **Table 2**  Common target genes of miR-136-5p, miR-150-5p, and miR-376a-3p, and the target prediction algorithms/databases that identified them, in addition to TarPmiR (basic algorithm in miRWalk)GeneLONP2DGKISMAD2UQCRBPCSK5BDNFCCNA2AMOTP2RY2FBXO22
Genes (10): AMOT, BDNF, CCNA2, DGKI, FBXO22, LONP2, P2RY2, PCSK5, SMAD2, UQCRB
